Source: Rummagene, which extracts columns of genes from supplementary tables. Genes are given as human symbols even where the study used another organism, and not in the table's order.

Genes (5): COX6A1, EIF4G3, GTF2F2, LY96, STK11
Column: v1.xml-Table_1-Gene

Genes (72): ACE2, ACSL6, ADAM17, AGTR1, C1QA, C1QB, C1QC, C3, C4A, C4B, C5, C6, C7, C8A, C8B, CACFD1, CCHCR1, CCL5, CCR9, CD46, CFB, CFH, CFHR1, CFHR2, CFHR3, CFHR4, CFHR5, CFI, CLTRN, CXCR6, DDR1, DPP9, FDX2, GSTO2, HLA-A, HLA-G, IFITM3, IFNA10, IFNAR2, IFNG, IFNL4, IL10RB, IL18, IL1A, IL4, ILRUN, IRF3, IRF7, ISG15, KANSL1, LZTFL1, MBL2, MX1, NOTCH4, OAS1, OAS3, PDE4A, PEDS1-UBE2V1, PLEKHA4, PLSCR1, SLC6A20, THBS3, TLL1, TLR2, TLR3, TLR7, TLR9, TMPRSS2, TNF, TYK2, UNC93B1, XCR1
Column: v1.xml-Table_2-Category

Paper: PMC13704901
